Gene lists read by software from the paper's tables and supplementary files (Rummagene). Names were converted to human gene symbols, whatever the organism studied; row order is not kept.

Genes (348): ABCC3, ABTB2, ACOT11, ACOT7, ACSL1, ACSL3, ACTG1, ACTN1, ACVR1C, ADAM12, ADAMTSL3, ADIPOR2, AEBP1, AFTPH, AGPAT4, AKAP12, ALPL, AMD1, ANKRD28, ANXA5, APBB2, APLP2, ARFGEF2, ATN1, ATP1B3, ATP2A3, ATP6V1D, AZIN1, BAIAP2, BCL6, BIN3, BMP6, BMPR1B, BOC, BRCA2, BRD2, BTBD19, BTK, CAB39L, CACNA1A, CACNB2, CALD1, CALM1, CCND3, CD44, CD55, CDC42BPG, CDH2, CELF1, CEP126, CERCAM, CHD3, CHD9, CHST3, CHST8, CLEC18A, CMIP, CNTNAP2, COL27A1, COL3A1, COL5A1, COL6A1, COL8A1, CPM, CREB3L2, CRLF1, CSPG4, CTNNAL1, CXXC5, DDX17, DENND5A, DGKG, DGKI, DHCR24, DIAPH1, DIXDC1, DNM1, DUSP14, EFNB2, EGR1, EHBP1, EIF4A1, ELOVL5, EMP1, EMP3, ENTPD7, EPHB2, ERCC1, ERG, ETF1, ETV5, EVC, EXT1, EYA1, FAM180A, FAM20C, FAM53C, FASN, FAT1, FDPS, FGD5, FGF13, FHIP1A, FLRT2, FMOD, FOS, FOSB, FOSL1, FOXP2, FOXP4, FSCN1, GAS7, GCLM, GCNT1, GEM, GIPC2, GLI3, GLIS1, GLIS2, GNL2, GOLGA2, GOT1, GPRC5A, GPRC5C, GPSM1, GPSM2, GSPT1, GTF2IRD1, HHIPL1, HMGCS1, HMOX1, HOMER1, HOMER2, HSPA9, HSPB8, HSPH1, ID2, IER2, IGSF9B, IL11, IL16, INSIG1, IQCJ-SCHIP1, IQCN, IQSEC1, IRF1, ITGB1, JUN, KATNAL1, KCNK1, KCNMB4, KDM5B, KDM6B, KIAA1217, KIF1A, KLF4, KLHL29, KPNA4, LAMB1, LARGE1, LATS2, LDLR, LIMS1, LINGO1, LMNA, LONRF3, LRRFIP1, LSP1, LTBP2, LTBP3, MAFF, MAGI3, MAP1B, MAP2K3, MAPK10, MAPKAPK2, MAPRE1, MBOAT1, MDFI, MFAP3L, MLF1, MLPH, MORF4L2, MXD4, MYADM, MYLK, MYO1C, MYO1E, NAMPT, NAP1L1, NCKAP5, NCKAP5L, NECTIN2, NFATC1, NFATC2, NFIX, NFKB2, NFKBIZ, NIBAN2, NPC1, NPHP3, NPHS1, NR4A1, NR4A2, NRG2, PABPC1, PALLD, PBX1, PDE4C, PDE4DIP, PDPK1, PEAK1, PELI1, PER1, PER2, PFKFB3, PHTF1, PIK3R3, PKD1, PKNOX2, PLAC9, PLAUR, PLEKHG2, PLK3, PPARA, PPARD, PPARG, PPM1H, PPP1R10, PPP1R13L, PPP1R15A, PPP1R15B, PRELP, PRKCZ, PRKG1, PRPF40B, PRPSAP1, PRX, PTMA, PTPN6, PTPRJ, RAB11FIP4, RAB7A, RAP1GAP2, RARG, RBBP6, RCAN1, RCOR1, REL, RELB, RELT, RPH3AL, RPS6KA5, RPS9, RRBP1, RTKN, RTN3, RTN4, RXRA, RYBP, S100A10, S100A13, SATB2, SCNN1A, SDCBP, SDK2, SEMA4B, SERPINE2, SESTD1, SFXN5, SH3PXD2B, SHC4, SIK3, SKI, SKIL, SLC12A2, SLC16A3, SLC19A2, SLC1A4, SLC2A3, SLC35E4, SLC36A4, SLC39A10, SLC7A1, SLC7A11, SLC7A5, SLC9A1, SLC9A9, SLC9D1, SLIT2, SORBS1, SOX6, SPAG9, SPARC, SPSB1, SQSTM1, SRPX2, STEAP2, STIM1, STK38L, STK40, STOX2, SYBU, SYNM, TACC2, TAF4B, TBC1D9B, TBL1XR1, TBX15, TES, TIMP2, TLE4, TMEM263, TNK2, TOB2, TPRG1, TPST1, TRAF3IP2, TRPV4, TSC22D2, TSPAN2, TTLL7, TUBA1A, UACA, UGP2, UNC5B, UPF2, VASN, VASP, VCP, VEGFA, VWCE, WARS1, WHRN, WNT5B, WNT9A, WWP2, XYLT1, YWHAZ, ZC3H12C, ZC3HAV1, ZFHX3, ZFP36, ZIC1, ZMIZ1, ZNF385B, ZSWIM4, ZSWIM6
Column: pwaf025_suppl_supplementary_table_s4.xlsx-Table_S4-Unnamed_1

Genes (5): CD163, CD247, MCAM, PTPRC, SYT1
Column: pwaf025_suppl_supplementary_figures_s1-s4.pdf-2-VWF

Genes (5): AGPAT4, CD44, MYO1E, PALLD, PELI1
Column: pwaf025_suppl_supplementary_figures_s1-s4.pdf-2-BMP6

Paper: PMC12342153
